Gene lists read by software from the paper's tables and supplementary files (Rummagene). Names were converted to human gene symbols, whatever the organism studied; row order is not kept.

Genes (244): ABCG1 ACOX1 ACP6 ACTR1B ADAMTS14 ADAMTS16 ADAMTSL1 ADM5 AFMID ANGEL1 ARPC1A ASAP3 ATP5ME ATP6V1A ATP8A1 ATP9A ATXN7L3B BBS9 BCAT1 BICD2 BIRC5 C1orf52 C3 CA13 CA9 CADPS2 CBX2 CCBE1 CCDC28A CCDC86 CD163 CD163L1 CDS2 CELF1 CHIC1 CLDN4 CNTNAP4 COPS7A CPNE7 CPT1C CREB3 CSF1R CSF2 CSTB CTDSP2 DCAF12L2 DCTD DCUN1D5 DDHD2 DDX47 DESI1 DFFA DMKN DOK5 DOP1B DPAGT1 DPH2 DUSP10 DUSP2 DYNC2H1 EIF2B4 EIF3K ELL2 EPHB6 ETS1 EVI2A FABP5 FAM220A FAM81A FANCE FASTKD5 FBL FNBP1 FOSB FOXO3 FTSJ3 FXN FYTTD1 GALNT10 GID8 GMDS GPATCH4 GPD2 GSKIP H2AZ2 HABP4 HEPHL1 HEY1 HLA-A HMGA1 HPS6 ICA1 IGFBP6 ILRUN IMP4 INTS15 IPPK IREB2 IRF2BPL IRGQ KDM1B KDM7A KLF12 KLHL7 LGALS3 LIPA LONRF1 LRRC41 MAK16 MALT1 MAZ MCOLN2 MED29 MEGF10 METTL22 MFNG MINDY1 MKRN1 MLKL MMP9 MPI MPLKIP MRAS MRPS10 MRPS25 MT1E MT1X MT2A MYH15 MYLIP NAA50 NCOA7 NDRG4 NDUFB9 NGRN NKX3-1 NOL6 NOP9 NSMCE1 NUDCD3 OAS3 OPHN1 OSTF1 P3H2 PAK1IP1 PARP12 PARVB PAX8 PDCD7 PDIA6 PGAP4 PGM5 PHB2 PLCXD3 PNRC1 POLDIP2 PPIF PPM1H PPM1L PPT2 PRKAR2A PSD3 PTGS2 PUS10 RAB13 RETREG2 RFTN1 RGS2 RIPOR2 RIT1 RMND5B RND3 RNF114 RNF149 RNF207 RPL13 RPL22L1 RPP25L RPRD1B RUBCN S100A6 SCEL SDHC SH3BP5 SIRT3 SLC17A5 SLC25A3 SLC25A32 SLC35E2B SLC36A1 SLC41A3 SMS SNAPIN SNIP1 SNRPD2 SNX29 SQSTM1 SRF STAT3 STAT5B STMN1 STRA6 STX3 SYBU SYNJ2 TBC1D13 TBC1D4 TBC1D9 TCP11L2 TERF2IP TGOLN2 THSD7A THSD7B TLNRD1 TMC8 TMEM101 TMEM150A TMEM268 TMEM33 TMEM41A TOP1MT TPD52L1 TRPC4AP TRUB1 TTLL12 TXLNA TXNDC15 TYRO3 UBXN1 UPRT UST WDR77 XIRP2 YPEL5 ZBTB18 ZCCHC24 ZNF274 ZNF394 ZNF395 ZNF514 ZNF585B ZNF618 ZNF783 ZXDA
Column: elife-53375-supp9.xlsx-201901_ListC3_4_DnZ2_withRPKM-Table_S9-_Genes_down-regulated_upon_H2A_Z_2_depletion_in_U2OS_cells
Caption: Genes down-regulated upon H2A.Z.2 depletion in U2OS cells

Genes (710): AAK1 ABCC4 ABHD2 ABL2 ABLIM3 ACADVL ACLY ACOX1 ACTA2 ACTG2 ADAM19 ADAMTS6 ADGRA3 ADO AFTPH AKAP12 ALDH1A3 ALDH1B1 ALG10B ALK AMMECR1L AP3M2 APAF1 APH1B AREG ARHGAP10 ARHGAP24 ARL6IP1 ARLN ARMC1 ARPC1A ASAP1 ATAD2 ATAD5 ATP1B3 ATP2B4 ATP6V1C2 ATP8B1 AURKA AURKB B3GALT5 B4GALT1 BAALC BAK1 BCAR3 BDKRB1 BDNF BICD2 BIRC3 BIRC5 BLM BMAL1 BMAL2 BPNT2 BRCA2 BRIP1 BTN2A2 BTRC BUB1 BUB1B C11orf68 C12orf75 C18orf54 C1QTNF1 C1orf216 C2CD2 C2orf69 CA13 CAMK1G CAP1 CAPN2 CBL CBX5 CCDC136 CCDC50 CCDC81 CCDC88A CCNA2 CCNB1 CCND1 CCNG1 CD163L1 CD274 CD68 CD69 CDC20 CDC25A CDC27 CDC42 CDC42EP3 CDC45 CDC6 CDCA2 CDCA5 CDCP1 CDH13 CDK1 CDK14 CDK15 CDK2 CDK6 CDKL5 CDS2 CEND1 CENPA CENPE CENPF CENPI CENPK CENPO CENPU CEP128 CGGBP1 CHEK1 CHIC1 CHRNA1 CIP2A CIT CKAP2L CLSPN CNIH3 CNST COL4A6 COMMD7 COPRS CORO2B CPA4 CPEB2 CPOX CREB3L2 CSF2 CSRNP1 CSRP1 CSTB CTNNAL1 CTSS CYCS CYLD CYP2S1 DAP DCBLD2 DCTN5 DCUN1D3 DDAH1 DDHD2 DEPDC1 DESI1 DGKD DHFR DIO2 DIPK2A DKK2 DLC1 DLD DLGAP5 DNAJB6 DNAJC9 DOCK10 DOCK5 DOCK9 DONSON DOP1B DPAGT1 DPF3 DPY19L1 DPYSL3 DRP2 DTL DUSP10 E2F1 EBP ECT2 EDEM3 EFHC1 EHD4 EIF3K EIF4E ELK3 ELL2 ELOVL6 ENC1 ENTPD7 EPN2 ERCC6L EREG ERRFI1 ESCO2 ETS1 ETV4 EXO1 EXTL3 EZH2 F2RL2 FAM107B FAM111B FAM219B FAM222B FANCA FANCB FANCD2 FANCI FANCM FASTKD5 FBXO34 FBXO5 FEN1 FGF1 FKBP1A FLT1 FMN1 FMNL3 FN1 FOXM1 FPR3 FRMD4A FRMD6 FYTTD1 G0S2 GABRB1 GALNT10 GDF11 GDI1 GDNF GID8 GINS1 GINS2 GJA3 GJB2 GJC1 GK5 GLE1 GLIPR1 GMFG GNA12 GPR176 GPR180 GPR39 GPSM2 GSKIP GSTCD GTSE1 H1-3 H2AC11 H2AC12 H2AC13 H2AC14 H2AZ1 H2AZ2 H2BC11 H2BC14 H2BC17 H2BC18 H3C12 H3C2 H3C8 HAS2 HASPIN HBE1 HBEGF HDAC9 HELLS HELZ HIPK2 HIPK3 HIVEP2 HJURP HMGA1 HMGA2 HMGB3 HMMR HNRNPA3 HOXB2 HPS3 HS2ST1 HSD17B6 HSPA8 HSPH1 HTR1B HYI IDS IFFO2 IL1RAPL1 IL20RB IL24 IL6 IL7R ILK ILRUN INHBA INSIG1 INSYN2B IPPK IQCJ IQGAP3 IRAK2 IREB2 IRGQ IRS1 ITGA1 ITGA10 ITGB3 ITGB5 ITPRID2 ITPRIP KATNAL1 KCNK2 KCNN2 KCNU1 KCTD10 KCTD2 KCTD7 KCTD9 KDELR2 KHDRBS3 KHNYN KIF11 KIF14 KIF18A KIF20A KIF20B KIF22 KIF23 KIF2C KIF4A KIF5A KISS1 KLF12 KLHL7 KNL1 KNSTRN KNTC1 KRT80 LAMB3 LDB2 LIF LIG1 LIMD1 LIN7C LIPA LMNB1 LMOD1 LONRF1 LPCAT2 LPXN LRIG1 LRRC57 LRRC8C LRRFIP1 LYPD1 MAD2L1 MADD MAGI2 MAK16 MAML3 MAN2A1 MAP2K1 MAP3K7CL MARCHF3 MAZ MB21D2 MCM10 MCM3 MCM4 MCM7 MCM8 MCUB MDGA2 MECOM MED21 MGLL MGME1 MICAL2 MMP1 MMP16 MMS22L MPI MPLKIP MPP4 MRAS MSN MT1E MT2A MTMR11 MYBL1 MYBL2 MYL6 MYPN MZT1 NAV1 NCAPG NCAPG2 NCAPH NDC1 NDC80 NDRG1 NECAP2 NEDD4 NEDD9 NEK2 NES NEXN NFAT5 NFE2L3 NGRN NLRP3 NOG NOLC1 NOP9 NPTX1 NR2F2 NREP NRP1 NUDCD3 NUF2 NUP58 NUSAP1 NXPE3 OGFRL1 OPHN1 OR51B2 OR51B4 OR51B5 ORC1 ORMDL2 OSBPL11 OSBPL1A OSTF1 P3H2 PABIR1 PAK1 PAK2 PARP12 PARVB PBK PCNA PDE7B PDIA6 PDLIM5 PDZD8 PDZK1 PELO PGM2 PHC2 PHIP PHLDA1 PHLPP2 PICALM PIEZO2 PITPNC1 PLAUR PLEKHA8 PLK4 PLOD2 PLP2 PM20D2 PNP POLDIP2 POLDIP3 POLE2 POLQ POMK POPDC1 POU2F2 PPIF PPP1R12B PPP2R3A PRC1 PRDM1 PRKAR2A PRLR PSG11 PSG2 PSG5 PSG9 PSMD2 PTBP3 PTP4A1 PTPRE PTPRJ PTTG1 PUDP RAB3B RAC2 RACGAP1 RAD51 RAI14 RANBP6 RANGAP1 RAP1GAP2 RAPGEF4 RASSF3 RBL1 RBPJ RC3H1 RCOR1 RECQL RFC3 RFC5 RIMS2 RIT1 RNASEH2C RNF115 RNF152 RNF168 RPRD1B RPS6KB1 RRM1 RRM2 RTTN RUBCN RUNX1 RUNX2 S100A16 S100A4 SACK1D SACS SAMD3 SAMD8 SAMHD1 SASH1 SCARA3 SCRN1 SELENOI SEMA7A SERPINB2 SERPINB7 SERPINB8 SFRP1 SFXN1 SGTB SH3BGRL2 SH3BP4 SH3PXD2A SHB SHCBP1 SHROOM2 SHROOM3 SIPA1L3 SIRPA SKA2 SKA3 SLAIN2 SLC12A2 SLC14A1 SLC17A5 SLC20A1 SLC25A12 SLC25A3 SLC25A32 SLC25A51 SLC2A13 SLC35F3 SLC36A1 SLC38A2 SLC41A2 SLC43A3 SLITRK5 SMAD3 SMAP2 SMC2 SMC4 SMIM12 SMIM3 SMTN SMURF2 SNAPC3 SNAPIN SNIP1 SNTB2 SNX22 SNX25 SOCS2 SOCS5 SOX5 SOX9 SPAG5 SPC24 SPEN SPHK1 SPOCD1 SPOPL SPRY4 SPRYD3 SPTLC2 SRF SRPK1 SSH1 ST3GAL2 ST6GALNAC5 STARD4 STARD7 STAT5B STK35 STK38 STK39 STMN1 STX1B STX3 SUMF2 SUN2 SV2A SYNE2 SYNGR3 SYNJ2 SYT11 SYTL2 TACC1 TAGLN TBC1D4 TBC1D9 TCP11L1 TCTA TENT5A TENT5C TEX261 TFPI2 TICRR TK1 TMBIM6 TMEM106C TMEM156 TMEM158 TMEM167A TMEM200A TMEM245 TMEM265 TMEM33 TMEM41A TMEM63A TMPO TNC TNFAIP1 TNFSF18 TNFSF4 TNIP1 TNS1 TOM1L2 TOMM70 TOP2A TPBG TPST2 TPX2 TRAF1 TRAFD1 TRAM2 TRAPPC10 TRAPPC2 TRHDE TRIM24 TRIM52 TRIM55 TROAP TRPA1 TRPC3 TSPAN31 TTK TTL TTLL7 TUBB TUBB6 TVP23B TXNDC15 TYMS UAP1 UBASH3B UBE2C UBE2E1 UBE2T UBE3C UGP2 USP1 USP13 USP31 VAT1L VCAN VCF1 VEPH1 VNN1 VOPP1 WDHD1 WDR54 WDR76 WEE1 WIPF1 WLS WNT5A WSB2 WWP1 XIRP1 XKR8 XYLT1 YPEL5 YWHAH ZBED6 ZBTB18 ZBTB2 ZC3H12C ZC3HAV1L ZCCHC3 ZDHHC16 ZDHHC2 ZFHX3 ZHX3 ZNF175 ZNF367 ZNF609 ZNF697 ZNF805 ZNF808 ZWINT
Column: elife-53375-supp4.xlsx-201811_List_DnZ2-Table_S4-_Genes_down-regulated_upon_H2A_Z_2_depletion_in_WI38_cells
Caption: were significantly affected upon H2A.Z.1 depletion and 1500 upon H2A.Z.2 depletion (see Supplementary files 1–**4**)  Genes down-regulated upon H2A.Z.2 depletion in WI38 cells

Genes (721): AARS1 ABCA1 ABCB1 ABCB6 ABCC9 ABI3BP ABLIM1 ACBD6 ACOT11 ACOT13 ADA ADAM10 ADAM33 ADAMTS1 ADAMTS10 ADAMTS14 ADAMTS15 ADAMTS5 ADAMTS8 ADAMTSL4 ADGRB2 ADGRG6 ADH1B ADM ADM2 ADORA2B ADRA1B AFF3 AGPAT3 AGTRAP AIF1L AK3 AKAP6 AKNA AKR1C1 AKR1C3 ALCAM ALDH1L2 ALDH3B1 ALPK1 ALPK2 AMDHD2 AMMECR1 ANGPT1 ANGPTL2 ANK2 ANO4 ANPEP AP5Z1 APOL1 APOL6 AR ARHGAP20 ARHGAP21 ARHGAP45 ARHGEF3 ARHGEF6 ARL4D ARRB1 ARRDC4 ARSK ASAH1 ASCC1 ASNS ASS1 ATF2 ATF3 ATP1A2 ATP2B1 AXIN2 B3GALT2 BAMBI BBC3 BCL2 BCL6 BDKRB2 BEX4 BIN1 BLTP3A BLVRB BMP4 BMP5 BMP6 BOD1 BTG2 C1QTNF6 C1R C1S C1orf198 C1orf53 C3orf18 CACNA2D1 CAND2 CAPS CARD16 CARMIL1 CASP1 CASP4 CAV2 CBR1 CBX6 CCDC3 CCDC8 CCDC80 CCN2 CCN5 CD248 CD36 CD47 CDC25B CDC42EP2 CDC42EP4 CDH11 CDK20 CDKL1 CDKN2A CDKN2B CDON CEBPB CEBPD CEMIP CFH CHLSN CHST3 CIBAR1 CLCN3 CLDN11 CLDN23 CLEC3B CLIC2 CMBL CMKLR2 CNRIP1 CNTN5 CNTNAP1 COL15A1 COL16A1 COL1A1 COL3A1 COL4A3 COL4A4 COL5A1 COL7A1 COL8A2 COLEC12 COMMD5 COQ8A COQ8B CPM CPT2 CPZ CREBRF CRELD2 CRISPLD2 CSF1 CSGALNACT1 CTSC CTSH CTSL CXCL12 CXXC5 CYB5A CYGB CYP4V2 CYTH3 D2HGDH DAB2 DAB2IP DCN DDIT3 DDIT4 DENND6A DEPP1 DIS3L DNAH14 DNER DNM1 DNMT3A DOK1 DPP4 DPY19L3 DPY19L4 DPYD DRAM1 DTX4 DUSP22 DUSP5 DYNLT1 DYSF ECI1 ECM2 EEF2 EEIG1 EFEMP1 EFNB1 EGFL7 EHD3 EID3 EIF4EBP1 ELN ELOVL2 EMCN EML4 ENG ENPP2 EPAS1 EPB41L4B EPHA4 EPHX1 ERG28 ERMAP ERMP1 ERO1B ESPNL F11R FADS2 FADS3 FAM171A1 FAM171A2 FAM171B FAM20C FAM217B FAM3C FAM43A FAS FBLN1 FBLN2 FBN2 FBXO28 FBXO44 FCGRT FER1L6 FGF9 FGFR4 FGL2 FHL1 FLRT2 FMN2 FNDC3A FNDC3B FOXC1 FOXF1 FOXF2 FOXQ1 FRY FSCN1 FSTL1 FTH1 FTL FYN FZD2 FZD4 FZD8 G6PD GALC GALNS GASK1B GCLM GCNT4 GDF6 GLIPR2 GLRX GNAI1 GNB5 GPNMB GRAMD4 GRB10 GRIK4 GRIN3B GSTM3 GSTM5 GSTZ1 GTF2A2 GYG2 HACD4 HACE1 HDAC10 HEBP1 HEXD HHAT HHEX HKDC1 HLX HMGN1 HMOX1 HS1BP3 HS3ST3B1 HSBP1L1 HSF4 HSPA2 HSPA5 HTRA1 HYOU1 IAH1 IER2 IFITM3 IFNGR1 IGFBP3 IL16 IL18R1 IL1RAP IL34 IL6R IMPA2 INHBB INHBE IP6K3 IPMK IQSEC1 IRAK1 IRS2 ITGBL1 ITM2B IVNS1ABP JAG1 JAZF1 JDP2 JUNB KANK2 KBTBD7 KCNE3 KCNE4 KCNJ2 KCTD12 KDR KIAA0930 KIT KITLG KIZ KLF15 KLF3 KLHL13 KLHL24 KLHL29 KRT7 KRT8 LAMA2 LAMA3 LAMA4 LAMB1 LAMP1 LBH LCORL LGMN LHFPL2 LHFPL6 LIFR LOC728392 LONP1 LOXL3 LRP5 LRRC32 LRRC37A3 LRRC8B LUM LURAP1L LYSMD3 MAN1A1 MAN1C1 MANSC1 MAP9 MARCKS MASP1 MATN2 MCAM MCC MCOLN2 MDK MED28 MEGF9 MEST METTL15 METTL23 MFAP2 MFAP3 MFAP4 MFF MFGE8 MFN2 MGARP MIB1 MKNK2 MMP14 MN1 MOCOS MRGPRF MSI2 MSRB3 MSX2 MTHFR MVB12B MYC MYO1B N4BP2 NACC2 NAMPT NAP1L5 NCAM2 NDUFA7 NDUFC2 NECTIN3 NEK7 NEMP2 NFE2L2 NFIB NGF NID1 NID2 NOTCH1 NPC1 NPR3 NPTN NQO1 NQO2 NR2F1 NRBF2 NRCAM NT5DC1 NT5E NTN4 NUCKS1 NUDT14 NUDT7 NUPR1 NXN OAZ1 OBSCN OBSL1 OLFML1 OLFML2A OLFML3 OLR1 OPLAH OR51E2 OSGIN1 OSMR OSR1 PACSIN3 PALMD PANK3 PAPPA PATL2 PCBP3 PCDH1 PCDH9 PCK2 PCOLCE PCSK5 PDCD4 PDE1A PDE4B PDGFD PDGFRA PDIA4 PELI2 PGD PGGHG PHACTR2 PHGDH PHLDA3 PI4K2A PIDD1 PIK3IP1 PIM1 PIM3 PITPNM3 PKDCC PLAAT4 PLCB1 PLCE1 PLD1 PLEKHA1 PLEKHA4 PLEKHA5 PLEKHF1 PLPP3 PLPPR4 PLSCR4 PLTP PLXNB2 PLXNC1 PLXND1 PMP22 PNPLA8 PODN POMGNT2 PON2 PPL PPP1R16B PPP1R26 PPP4R3B PREX1 PRKAR1B PRNP PRR5 PRR5L PRRX2 PSAT1 PSEN1 PSPH PTAR1 PTGDR2 PTGER2 PTGER4 PTGES PTGR1 PTK7 PTPN1 PTPRN PTPRO PTPRQ PTPRS PTPRU PYCR1 QPRT QSOX1 RAB11FIP1 RAB3IL1 RAB40B RAP2B RAPGEF3 RASGEF1B RASL11A RASSF2 RCN1 RDX RELN REV3L RFX2 RGL1 RHBDD3 RHOBTB1 RHOBTB3 RHOQ RHOU RIDA RND3 RNF141 RO60 ROBO1 RPS28 RPS4X RRAGB RSL24D1 RXRA S1PR1 SAMD12 SCARB2 SCUBE3 SDC1 SDC2 SDC3 SDSL SECISBP2L SEL1L SEL1L3 SEMA3B SEMA3D SEMA4C SEMA6A SERINC2 SERPINA3 SERPINB9 SERPINE2 SERPINF1 SERPINH1 SESN1 SESN2 SESN3 SH2D4A SH3TC1 SH3TC2 SH3YL1 SHANK2 SHC2 SHISA3 SHISAL1 SHLD2 SIAE SIL1 SIPA1L1 SIPA1L2 SKAP2 SKP2 SLC12A8 SLC16A7 SLC18B1 SLC1A5 SLC25A23 SLC2A1 SLC2A12 SLC30A7 SLC35B3 SLC35D1 SLC38A4 SLC39A8 SLC3A2 SLC40A1 SLC44A1 SLC45A4 SLC4A3 SLC6A9 SLC7A11 SLC7A2 SLC7A5 SLC8B1 SLIT2 SLITRK6 SMAD6 SMAD9 SMIM43 SMPDL3A SNAPC1 SNED1 SOCS1 SOCS3 SOD2 SPATA18 SPATA20 SPIRE2 SPRY1 SQSTM1 SRD5A1 SRXN1 SSX2IP STAMBPL1 STAT1 STC2 STEAP3 STIM2 STK32B STX6 SULF1 SULF2 SVEP1 SYNE3 SYNJ2BP SYNPO TACR1 TALDO1 TAMALIN TARS3 TBC1D19 TCAIM TCF21 TDRP TFDP2 THAP5 THSD7A TINAGL1 TKT TLK1 TLR3 TMED5 TMEM123 TMEM161A TMEM231 TMEM35A TMEM45A TMEM64 TMEM92 TMOD1 TMT1A TMTC1 TMTC3 TMX3 TNFRSF11B TNFRSF1A TNFSF15 TNS2 TOB1 TOMM20 TOR1AIP1 TOX TP53INP1 TRAPPC5 TRAPPC6A TRIB2 TRIB3 TRMT9B TRPC6 TSPAN10 TSPAN15 TSPAN4 TUBB2B TUBB3 TWIST1 TWSG1 TXN TXNRD1 UBE2W UBXN8 UCHL1 ULK1 UNC5B UNKL VLDLR VPS4B VSTM4 VWA5A WARS1 WDR25 WFDC1 WNT16 WNT2 WWTR1 XPC XPOT ZBTB20 ZBTB4 ZC3H12B ZDHHC20 ZEB2 ZFAND5 ZFP36 ZFP36L2 ZHX2 ZMAT3 ZNF532 ZNF608 ZNF746
Column: elife-53375-supp2.xlsx-201811_List_UpZ2-Table_S2-_Genes_upregulated_upon_H2A_Z_2_depletion_in_WI38_cells
Caption: Genes upregulated upon H2A.Z.2 depletion in WI38 Cells

Genes (1847): AASDH ABCA10 ABCA12 ABCA3 ABCA4 ABCA6 ABCA9 ABCC3 ABCD2 ABHD3 ABLIM2 ACAA1 ACAD9 ACADL ACBD3 ACRBP ACTBL2 ACVR2B ACYP2 ADAM20 ADAM32 ADAMTS10 ADAMTS12 ADAMTS17 ADAMTSL3 ADM2 AEBP2 AGAP4 AGAP5 AGAP6 AGGF1 AGO3 AHCTF1 AIG1 AIRIM AK3 AK8 AKAP3 AKAP9 AKIRIN1 AKIRIN2 AKR1C8 AKTIP ALB ALDH1L2 ALG11 ALG14 ALG5 ALG8 ALG9 ALKBH6 ALMS1 ALPK1 AMFR AMY2B ANAPC10 ANAPC16 ANKAR ANKDD1B ANKFN1 ANKH ANKHD1 ANKK1 ANKRD11 ANKRD12 ANKRD24 ANKRD26 ANKRD31 ANKRD46 AP3B2 AP3M1 AP4S1 APBB3 APLF APLN APOBEC3H APOM ARAP2 ARB2A ARFGEF2 ARFIP2 ARHGAP18 ARHGAP23 ARHGAP25 ARHGAP9 ARHGEF2 ARHGEF28 ARHGEF3 ARHGEF37 ARL1 ARL2BP ARL9 ARMC10 ARMC2 ARPC5L ARPP21 ARRDC3 ARSG ARV1 ASAH2B ASB3 ASB8 ASH1L ASIC4 ASNS ASTL ATAD1 ATAD2 ATF1 ATF4 ATP11B ATP13A2 ATP6V0A2 ATP6V0B ATP6V1G1 ATP7A ATRAID ATXN2 ATXN7 ATXN7L3B AUP1 AVIL B3GALT6 B3GAT1 B9D1 BAG4 BAG5 BAGE BANK1 BARD1 BCAM BCLAF3 BCO2 BET1L BICRAL BIRC6 BLOC1S1 BLTP3A BLZF1 BMP3 BMP4 BOD1L1 BRAP BRCA2 BRD10 BRIX1 BRPF1 BSN BTAF1 BTF3L4 BTG2 BZW1 C10orf143 C11orf65 C15orf40 C15orf62 C16orf46 C17orf58 C19orf18 C1QBP C1QTNF6 C1orf162 C1orf74 C1orf94 C2 C20orf204 C2CD3 C2orf76 C5 C5orf15 C5orf22 C5orf34 C6orf15 C6orf163 C6orf62 C7orf25 C8orf34 C9orf72 CA2 CAAP1 CALCB CALCOCO1 CALN1 CALU CAMK2B CAPN3 CAPN7 CARF CARS1 CASP2 CASP4 CASP8AP2 CASS4 CATSPER2 CATSPERE CATSPERG CATSPERQ CBFA2T2 CBFB CBL CBLB CBLN4 CC2D1B CCDC125 CCDC18 CCDC191 CCDC30 CCDC7 CCDC71 CCDC78 CCDC82 CCDC91 CCDC93 CCL2 CCNB1IP1 CCNC CCND1 CCNE2 CCNI CCNL1 CCNL2 CCNT1 CCNT2 CD14 CD163 CD180 CD96 CDC25A CDC42EP3 CDC50A CDH10 CDH8 CDK12 CDK5RAP1 CDK5RAP3 CDKL3 CEBPB CELF6 CEMIP CENPH CENPQ CEP120 CEP350 CEP41 CEP76 CEP95 CEP97 CERS5 CFAP20 CFAP36 CFAP43 CFAP53 CFAP54 CFAP57 CFAP70 CFH CGRRF1 CHAC1 CHAMP1 CHAT CHD2 CHD5 CHD6 CHEK2 CHI3L1 CHMP1B CHMP2A CHMP4C CHN1 CHRM3 CHRNA9 CHSY3 CHUK CIRSR CLDN15 CLEC2A CLEC2D CLN6 CLNS1A CLSPN CMKLR1 CMYA5 CNEP1R1 CNIH1 CNN2 CNOT10 CNOT11 CNST CNTN5 CNTN6 CNTNAP4 COA7 COG3 COG6 COL11A2 COL20A1 COL4A3 COL4A4 COMMD10 COPG2 COPS2 COQ6 COX18 COX7A2L CPLX2 CPNE4 CPNE7 CPSF3 CRACDL CRAMP1 CRBN CREBBP CREBRF CRIM1 CRIPT CRMP1 CRYAB CRYGS CSAG3 CSF2RA CSGALNACT1 CSMD1 CSNK1A1 CST7 CSTA CTDSP1 CTDSP2 CTDSPL2 CTF1 CTH CUBN CUL5 CWC25 CWF19L2 CX3CL1 CX3CR1 CXCL8 CYB561D1 CYB5D1 CYP1A1 CYP20A1 CYP27B1 CYP2U1 CYP4F11 CYP4V2 CYTL1 DAD1 DAP3 DCAF1 DCAF10 DCAF13 DCAF4L1 DCK DCP1B DCTD DCUN1D2 DDIT3 DDN DDR2 DDT DDX19A DDX20 DDX21 DDX5 DDX50 DDX59 DECR1 DEFB115 DEMA1 DEPDC4 DESI2 DET1 DEUP1 DHPS DHRS11 DHRS12 DHRS7B DIRAS2 DIS3L2 DLEC1 DLX1 DMAC2L DMBT1 DMTF1 DMXL1 DNA2 DNAAF10 DNAH1 DNAH10 DNAH12 DNAH14 DNAH2 DNAH7 DNAI4 DNAJB11 DNAJC16 DNAJC27 DNAJC28 DNAJC5G DNASE1 DNHD1 DNMT1 DNMT3A DOCK11 DOK7 DONSON DPAGT1 DPH7 DPP8 DPY19L4 DQX1 DRD1 DRP2 DTNBP1 DUOXA1 DUSP2 DVL2 DYM DYNC1H1 DYNC2H1 DYRK4 E2F2 E2F6 EDA2R EDEM3 EDRF1 EEF1AKMT3 EEF1G EFCAB12 EFCAB13 EFCAB6 EFHB EFHC1 EGLN3 EIF1 EIF3F EIF3H EIF3M EIF4EBP1 ELAC1 ELOC ELOVL6 ELOVL7 ELP3 EMC3 EMC4 EMC7 EMG1 EML4 ENHO ENOPH1 ENOX1 ENOX2 EP300 EPC1 EPC2 EPGN EPHA4 ERBB4 ERCC3 ERCC6 ERCC6L2 EREG ERLIN2 ERMARD ERN1 ERP29 ERP44 ESF1 ESR2 ESRRG ETF1 EXD2 EXD3 EXOC6 EXOC8 EXOSC3 EXPH5 EXTL2 EYA3 EZH1 F11R F13A1 F2R F8 FAF1 FAM107B FAM110C FAM111A FAM120AOS FAM120B FAM135B FAM13B FAM149B1 FAM161B FAM169A FAM209B FAM221A FAM43A FAM8A1 FAM9B FAS FAT3 FAXC FBN3 FBXL13 FBXL17 FBXL3 FBXO22 FBXO36 FBXO39 FBXO4 FBXO43 FBXO5 FBXO8 FBXW10B FBXW11 FCF1 FEM1C FGF21 FICD FIP1L1 FIRRM FIS1 FITM2 FMNL1 FNDC3A FNIP1 FNTA FOXJ2 FOXN2 FOXO1 FOXO4 FOXRED1 FRA10AC1 FRG1 FRG2 FRS2 FSIP2 FST FTH1 FUBP3 FUT1 FZD1 G3BP2 GABPB2 GABRR1 GABRR2 GAN GANC GARIN1A GARIN1B GAS2 GCA GDAP1 GDF15 GFI1 GFM1 GGCX GGNBP2 GIGYF2 GJD4 GLS2 GLYCTK GMCL1 GNAI3 GNG11 GOLGA1 GOLGA5 GOLT1B GON4L GORAB GORASP2 GOSR2 GPCPD1 GPHRA GPR107 GPR108 GPR137B GPR179 GPR27 GPR75 GPT2 GPX5 GRAMD2A GRAMD2B GRIK5 GRIN2B GRIPAP1 GRM7 GSKIP GSS GSTCD GTF2A2 GTF2B GTF2H3 GTPBP4 GUSB H1-0 H6PD HACE1 HAT1 HAX1 HDHD2 HEATR6 HECTD1 HELQ HEMK1 HERC1 HERC2 HERPUD1 HEXA HEXIM1 HGD HHIPL1 HHIPL2 HIF1AN HM13 HMBOX1 HMCES HMG20A HMGB2 HOXB6 HOXB8 HPS5 HRG HSD17B10 HSD17B13 HSPA13 HSPA14 HSPBAP1 HTRA1 HYCC1 HYDIN IAH1 ICA1L ICE1 ID2 IER3IP1 IFI35 IFNGR1 IFNGR2 IFT88 IGBP1 IGF2R IGFBP4 IGSF9B IK IKZF4 IL1RAP IL1RN INAFM2 ING5 INKA2 INO80 INO80D INPP5D INSIG2 INTS2 INTS4 IP6K2 ISG20L2 ITFG2 ITGB2 ITIH3 ITIH4 ITM2B ITPR1 IZUMO1 JDP2 JRKL KAT14 KAT6A KBTBD7 KCNB1 KCNB2 KCNH8 KCNIP1 KCNIP4 KCNJ11 KCNJ3 KCNT2 KCTD16 KDM4A KDM4D KHDC4 KIAA0586 KIAA0825 KIAA1210 KIF27 KIF9 KLF13 KLF15 KLHDC1 KLHDC4 KLHL15 KLHL28 KLHL3 KLHL5 KLHL9 KLLN KLRC4 KMT2A KMT2C KRCC1 KRT75 KRTCAP2 KYNU LACTB2 LAMA1 LAMA4 LAMP1 LAMTOR3 LARP1 LATS2 LCOR LCT LDB3 LENG8 LGALS8 LGR6 LHX8 LIG4 LIMCH1 LIN54 LINS1 LIPH LIPT1 LMBRD1 LMBRD2 LMF1 LOC730098 LONRF2 LPL LRCH1 LRGUK LRIT3 LRPPRC LRRC14 LRRC37A2 LRRC37A3 LRRC39 LRRC4C LRRC66 LRRC69 LRTM3 LSM1 LTB4R LTB4R2 LTV1 LUC7L2 LYG1 LYRM9 M6PR MAGEF1 MAGEH1 MAGOHB MAK16 MAML1 MAML2 MAN2A2 MAP2 MAP3K7 MAP4K4 MAP7 MARF1 MAT2A MAT2B MAX MBD2 MBD4 MBD5 MCCC1 MCF2L2 MCM9 MCTS1 MDFI MDGA1 MDH1B MDM2 MDM4 MDN1 MED1 MED26 MED6 MEF2A MEIS1 METTL25B METTL5 METTL6 MFAP1 MFAP3 MFSD6 MGA MGAM MGAM2 MGP MICU1 MIMS1 MKNK1 MKRN3 MKX MMADHC MMP17 MMUT MOAP1 MOCS2 MON2 MORC3 MORC4 MORF4L1 MOSPD1 MPHOSPH8 MROH8 MRPL10 MRPL21 MRPL3 MRPL58 MRPS31 MSANTD2 MSH3 MSL2 MSRA MSRB2 MST1R MTERF4 MTF1 MTHFD1 MTHFD1L MTHFD2 MTHFD2L MTHFR MTMR14 MTMR2 MTMR6 MTO1 MTPAP MTRES1 MTRF1 MTX2 MUC15 MUC20 MYCBP2 MYCBPAP MYCT1 MYH3 MYL5 MYLK2 MYO15B MYO16 MYOM2 MYOZ2 MYRFL MYSM1 MYT1L N4BP2L2 NAA10 NAA35 NAB1 NAB2 NACA NALF1 NAPG NARS1 NARS2 NAT9 NAV3 NBN NBPF12 NBPF4 NBPF6 NCBP1 NCR3LG1 NDFIP2 NDUFAF1 NDUFB3 NDUFS4 NEB NEK11 NEK9 NEU3 NFX1 NFYC NGFR NHLH1 NHLRC3 NHSL1 NIM1K NIPAL2 NKAPD1 NKD1 NKPD1 NKX3-2 NLRP10 NLRP14 NMNAT2 NMRK1 NOC3L NOL12 NOL8 NOM1 NOP58 NOP9 NOX3 NPAS3 NPAT NPHP3 NPIPB3 NPTX2 NR3C2 NRAS NRBP2 NSD1 NSL1 NSUN2 NSUN6 NSUN7 NT5C2 NT5DC3 NT5E NTPCR NTRK1 NUCB2 NUDCD1 NUP160 NUP42 NUPR1 NXPH2 OARD1 OBI1 OCIAD1 ODC1 ODR4 OFD1 OGFRL1 OGT OLAH OLFM1 OR4M2 ORC4 ORC6 ORMDL1 ORMDL2 OSBPL8 OTUD6B OXNAD1 P2RX1 PABPC1L PACRG PACRGL PAIP1 PAIP2 PALD1 PAN2 PANK3 PAPPA2 PAQR4 PAQR6 PARD3B PARD6B PARD6G PARVA PATJ PAXIP1 PCBD2 PCDH1 PCDH17 PCDH19 PCDH7 PCDHA12 PCDHA13 PCDHGA10 PCDHGA12 PCDHGA8 PCDHGA9 PCDHGB4 PCDHGB5 PCDHGB7 PCK2 PCM1 PCMTD2 PCSK1 PDCD5 PDCD7 PDE4B PDE4D PDE8B PDGFB PDGFD PDP1 PDXDC1 PELI2 PER2 PEX1 PEX10 PEX12 PEX7 PFDN5 PFDN6 PGBD4 PGM5 PHACTR3 PHF10 PHF20L1 PHGDH PHKG1 PIBF1 PICK1 PIGG PIGL PIGV PIGW PIK3C3 PILRA PIN4 PIP4K2C PIWIL1 PIWIL4 PJA2 PJVK PKD1L1 PKD2 PKHD1 PLAC8L1 PLEKHB2 PLEKHM3 PLGRKT PLPP5 PLRG1 PLSCR4 PMFBP1 PMS2 PNO1 PNPLA4 PNPLA8 PNPT1 POC1B POFUT2 POLD3 POLK POLR1B POLR1F POLR3C POLR3E POLR3F POT1 POTEC POTEE POTEF POTEG POTEH POTEI POTEM POU3F3 PPAT PPIC PPIL4 PPM1D PPP1R12B PPP1R26 PPWD1 PRAF2 PRDM15 PRDM5 PRH1 PRIMPOL PRKAB1 PRMT6 PRNP PRPF19 PRPF3 PRR14L PRSS16 PSAT1 PSMC3IP PSMD6 PSPH PTCH1 PTCHD4 PTK2B PTN PTPMT1 PTPN3 PTPN7 PTPRN2 PTRH2 PTS PUM2 PUM3 PURB PUS3 PYDC2 QKI QRFPR RAB14 RAB24 RAB28 RAB3D RAB4A RABGAP1 RABL2A RABL2B RABL3 RACK1 RAD18 RAD50 RAD51 RAD51C RAD51D RAET1E RALGAPB RANBP9 RAPGEF2 RAPGEF5 RAPH1 RARA RARS1 RASL10A RB1 RBAK RBBP6 RBKS RBM14 RBM15 RBM18 RBM27 RBM38 RBM48 RBM4B RC3H2 RCL1 RCOR1 RDH13 RDX RECQL RECQL5 RELCH RELL2 RELN RER1 RFT1 RGP1 RGS4 RGS5 RGS7 RHBDD1 RHBDD2 RHOA RIC1 RIC3 RIC8B RIMOC1 RIOK1 RLF RLN2 RMC1 RMDN2 RMND5A RMP64 RNASEH1 RNF111 RNF121 RNF14 RNF180 RNF43 RNLS RO60 RPA1 RPE RPF1 RPL10A RPL11 RPL12 RPL18 RPL19 RPL23 RPL23A RPL24 RPL26 RPL27 RPL27A RPL29 RPL30 RPL31 RPL32 RPL34 RPL35 RPL35A RPL37 RPL37A RPL38 RPL4 RPL5 RPL6 RPL7 RPL8 RPL9 RPRD1B RPS11 RPS12 RPS13 RPS15A RPS16 RPS18 RPS19 RPS20 RPS21 RPS23 RPS24 RPS25 RPS26 RPS27 RPS4X RPS5 RPS6 RPS6KA2 RPS7 RRAGB RRP15 RRP1B RSL24D1 RTL10 RUBCNL RXRB RXYLT1 RYR2 S1PR3 SACM1L SALL1 SARM1 SAV1 SAXO2 SBNO1 SCAF4 SCAMP3 SCD5 SCEL SCFD2 SCNN1D SCRN3 SCYL3 SDAD1 SDE2 SEC11A SEC13 SEC22A SEC22B SEC31A SEC61B SEC63 SECISBP2 SECISBP2L SEL1L3 SENP1 SENP5 SERINC1 SERPINB5 SERTAD2 SETD5 SETDB1 SFSWAP SFT2D3 SGCD SH2D6 SH3RF3 SH3YL1 SHC1 SHLD2 SHMT2 SHPRH SHROOM4 SIAE SIGLEC11 SIMC1 SIN3A SKIC8 SLBP SLC12A3 SLC13A3 SLC16A14 SLC16A6 SLC1A3 SLC1A4 SLC1A5 SLC20A2 SLC22A15 SLC22A16 SLC22A23 SLC23A3 SLC24A1 SLC25A32 SLC26A2 SLC2A11 SLC30A9 SLC31A2 SLC35B3 SLC38A9 SLC39A14 SLC3A2 SLC41A3 SLC44A5 SLC48A1 SLC5A3 SLC6A1 SLC6A20 SLC8A1 SLC9A8 SLIT3 SLITRK4 SLPI SLU7 SLX4IP SMC3 SMG1 SMG8 SMIM19 SMIM26 SMIM30 SMIM5 SMIM7 SMU1 SNAPC1 SNAPC5 SND1 SNIP1 SNRK SNRPB2 SNRPD2 SNRPD3 SNTB1 SNU13 SNX10 SOCS7 SOX2 SOX8 SP140L SP2 SPATA17 SPATA2 SPATA6L SPCS1 SPEF2 SPICE1 SPIN3 SPIN4 SPNS3 SPOUT1 SPPL3 SPRED1 SPRED2 SPRING1 SPRY3 SPRY4 SPX SRA1 SRBD1 SRGAP3 SRP19 SRR SRRM5 SSBP1 ST3GAL3 ST7L ST8SIA1 STAT1 STC2 STEAP1B STK35 STK4 STPG2 STRC STT3A STX1B STX6 STXBP5L STXBP6 STYK1 STYX SULF1 SUMF1 SUMF2 SURF6 SUSD6 SVEP1 SYN1 SYNE1 SYNE4 SYPL1 SYT12 SYVN1 SZT2 TADA2A TADA2B TAF1 TAF10 TAF13 TAF1A TAF3 TAFA5 TAGLN TANK TARS1 TAS2R13 TAS2R14 TAS2R19 TAS2R20 TAS2R3 TAS2R30 TAS2R31 TAS2R4 TAS2R46 TAS2R5 TAS2R50 TASOR2 TBC1D10C TBP TCERG1L TCTN1 TCTN3 TEK TF TFAM TFB1M TFEC TGDS TGFA TGIF2 TGIF2LX TGM1 TGS1 THAP10 THAP5 THAP6 THBS3 THG1L THNSL2 THOC2 THSD1 THSD7A THTPA TIGD6 TIMM10B TIMM21 TIMM23B TIMMDC1 TLE5 TLK1 TLK2 TLR1 TM2D1 TM4SF18 TM6SF1 TM7SF3 TM9SF2 TM9SF3 TMCO1 TMED5 TMEM116 TMEM128 TMEM132E TMEM138 TMEM161B TMEM167B TMEM184C TMEM185B TMEM186 TMEM198 TMEM208 TMEM209 TMEM216 TMEM230 TMEM232 TMEM253 TMEM254 TMEM267 TMEM39A TMEM41A TMEM45A TMEM64 TMEM67 TMEM71 TMEM87A TMEM87B TMEM8B TMEM9B TMF1 TMUB2 TNFRSF10C TNFSF13B TNFSF4 TNRC6C TNS4 TOMM5 TOP3A TOR1B TOX TOX4 TP53INP1 TPH1 TPM3 TPRKB TPT1 TPTE TRAM1 TRAPPC13 TRAPPC2 TRIB2 TRIB3 TRIM10 TRIM15 TRIM2 TRIM37 TRIM4 TRIM56 TRIM66 TRIML2 TRMT11 TRMT112 TRMT13 TRMT44 TRMT6 TRPT1 TRRAP TSC22D3 TSEN2 TSGA10 TSLIG1 TSNAX TSNAXIP1 TSPAN3 TSPAN31 TSTD1 TSTD2 TTBK2 TTC14 TTC17 TTC28 TTC31 TTLL3 TTN TUBE1 TUBGCP5 TUSC2 TUSC3 TVP23C TXN TXNDC17 TXNL4B TXNRD1 TYW3 UBA52 UBE2I UBE2Q1 UBE2W UBR7 UBXN1 UCP3 UFL1 UGGT2 ULK2 ULK4 UMAD1 UNC13A UNC50 UNC79 UNC80 UPB1 UPF3A URB2 USF3 USO1 USP1 USP10 USP11 USP32 USP37 USP4 USP42 USP50 USP51 USP8 UTP11 UTP14A UTP14C UTP20 VAPB VASN VCF1 VCPKMT VEGFA VIP VIRMA VLDLR VMAC VPS13A VPS13C VPS39 VTA1 VTI1A WBP2NL WDR19 WDR27 WDR3 WDR31 WDR43 WDR53 WDR5B WDR75 WDSUB1 WNT7A WRN WWC2 WWOX WWTR1 XBP1 XKR3 XKR5 XKRX XPNPEP3 XPOT YARS1 YIPF5 YIPF6 ZBED1 ZBTB11 ZBTB25 ZBTB3 ZBTB34 ZBTB35 ZBTB37 ZBTB39 ZBTB43 ZBTB5 ZBTB6 ZC2HC1B ZC3HC1 ZCCHC3 ZCCHC7 ZCCHC8 ZDBF2 ZDHHC21 ZFAND1 ZFAND3 ZFAT ZFP1 ZFP14 ZFP28 ZFP3 ZFP62 ZFP69 ZFP69B ZFX ZIK1 ZKSCAN8 ZMAT1 ZMYM6 ZNF10 ZNF100 ZNF112 ZNF117 ZNF12 ZNF121 ZNF134 ZNF135 ZNF136 ZNF140 ZNF141 ZNF142 ZNF155 ZNF16 ZNF160 ZNF17 ZNF175 ZNF18 ZNF180 ZNF181 ZNF184 ZNF189 ZNF195 ZNF202 ZNF207 ZNF211 ZNF215 ZNF221 ZNF224 ZNF225 ZNF226 ZNF227 ZNF23 ZNF230 ZNF233 ZNF234 ZNF239 ZNF256 ZNF26 ZNF263 ZNF268 ZNF274 ZNF28 ZNF281 ZNF283 ZNF302 ZNF304 ZNF311 ZNF317 ZNF320 ZNF324 ZNF329 ZNF334 ZNF335 ZNF33B ZNF345 ZNF346 ZNF347 ZNF350 ZNF354A ZNF354C ZNF382 ZNF383 ZNF384 ZNF385C ZNF397 ZNF404 ZNF407 ZNF410 ZNF416 ZNF417 ZNF418 ZNF419 ZNF429 ZNF432 ZNF438 ZNF44 ZNF441 ZNF45 ZNF460 ZNF461 ZNF468 ZNF470 ZNF471 ZNF473 ZNF474 ZNF484 ZNF490 ZNF497 ZNF501 ZNF502 ZNF507 ZNF510 ZNF518B ZNF527 ZNF528 ZNF529 ZNF530 ZNF540 ZNF543 ZNF544 ZNF546 ZNF548 ZNF549 ZNF550 ZNF551 ZNF557 ZNF558 ZNF564 ZNF565 ZNF567 ZNF568 ZNF570 ZNF571 ZNF577 ZNF583 ZNF585A ZNF585B ZNF587 ZNF587B ZNF594 ZNF595 ZNF596 ZNF605 ZNF606 ZNF610 ZNF613 ZNF614 ZNF620 ZNF621 ZNF644 ZNF649 ZNF658 ZNF667 ZNF669 ZNF671 ZNF678 ZNF682 ZNF696 ZNF699 ZNF7 ZNF70 ZNF700 ZNF701 ZNF708 ZNF713 ZNF717 ZNF718 ZNF721 ZNF727 ZNF736 ZNF749 ZNF75A ZNF761 ZNF766 ZNF770 ZNF772 ZNF773 ZNF778 ZNF780B ZNF782 ZNF789 ZNF79 ZNF791 ZNF793 ZNF800 ZNF808 ZNF81 ZNF814 ZNF816 ZNF829 ZNF83 ZNF830 ZNF836 ZNF84 ZNF841 ZNF844 ZNF850 ZNF879 ZNF880 ZNG1A ZNG1B ZSCAN12 ZSCAN18 ZSCAN20 ZSCAN25 ZSCAN32 ZSCAN4 ZSWIM8 ZW10 ZZZ3
Column: elife-53375-supp6.xlsx-201901_ListC3_4_UpZ1_withRPKM-Table_S6-_Genes_up-regulated_upon_H2A_Z_1_depletion_in_U2OS_cells
Caption: down-regulated upon either H2A.Z.1, H2A.Z.2 or both depletion in U2OS cells are shown in **Supplementary files 6**  Genes upregulated upon H2A.Z.1 depletion in U2OS cells

Paper: PMC7048395 (part 3 of 3)
